Paper: PMC8933440
Source: Rummagene, which extracts columns of genes from supplementary tables. Genes are given as human symbols even where the study used another organism, and not in the table's order.

Column: 42003_2022_3158_MOESM4_ESM.xlsx-Figures_9a-c_and_10a-Fig_9a-c_NanoString_gene_expression_analysis
Caption: and b. Mainly chemokine C-C Motif Chemokine Ligand 18 (CCL18), Transforming Growth Factor Beta **2**  Supplementary Data 2
Genes (59): ABL1, C3, CARD9, CCL13, CCL18, CD247, CD3D, CFD, CTSW, CX3CR1, CXCL13, CXCL14, EP300, FCGR3A, FPR2, FUT7, GNLY, HLA-DPB1, HRAS, IFI27, IGF1R, IL17RB, IL18RAP, IL2, IL3RA, ILF3, IRAK4, IRF5, IRGM, ITGA6, ITGAX, JAK1, JAML, KLRD1, KLRF1, KLRK1, LAG3, MAPK1, MAVS, MCAM, MS4A2, MSR1, PSMB8, RAG1, S100B, SELL, SH2D1A, SIGLEC1, SLC11A1, TGFB2, THBS1, TIGIT, TLR5, TNFSF13, TOLLIP, TPSAB1, TPTE, XCL2, XCR1
